Paper: PMC2987628
Gene lists read by software from the paper's tables and supplementary files (Rummagene). Names were converted to human gene symbols, whatever the organism studied; row order is not kept.

Column: v1.xml-Table_1-Enzyme
Genes (9): CYP2C9 CYP2C8 CYP1A2 CYP2E1 CYP3A4 CYP2D6 CYP2A13 CYP2B6 CYP2A6
